Paper: PMC6983202
Source: Rummagene, which extracts columns of genes from supplementary tables. Genes are given as human symbols even where the study used another organism, and not in the table's order.

Column: sensors-20-00084.nxml--Configuration
Caption: **Table 1**  Deployment ConfigurationsHeavy-WeightC1C2C3C4C5C6
Genes (5): C2, C3, C4A, C5, C6
